Paper: PMC10542287
Gene lists read by software from the paper's tables and supplementary files (Rummagene). Names were converted to human gene symbols, whatever the organism studied; row order is not kept.

Column: 125_2023_Article_5974.nxml--Gene
Caption: highlighted significant differences in the levels of 18 peptides, representing 13 proteins (FDR≤0.05, Table **2**)  Peptides differentially abundant in the comparison of ND individuals and UFMsHBBIGFBP1F2HRGHGFACC2GPX3IGFBP3AFMTGFBIIGF1APOC1TTR
Genes (13): AFM, APOC1, C2, F2, GPX3, HBB, HGFAC, HRG, IGF1, IGFBP1, IGFBP3, TGFBI, TTR
